Gene lists read by software from the paper's tables and supplementary files (Rummagene). Names were converted to human gene symbols, whatever the organism studied; row order is not kept.

Genes (20): MACROD2, DMD, AGBL4, GRID2, PTPRD, DAB1, CNTNAP2, FHIT, CSMD1, CTNNA2, EYS, DLG2, RBFOX1, ROBO2, NRXN3, CTNNA3, GPC5, PDE4D, LRP1B, CCSER1
Column: v319.xml-Table_1-Gene

Paper: PMC11003850
